Gene lists read by software from the paper's tables and supplementary files (Rummagene). Names were converted to human gene symbols, whatever the organism studied; row order is not kept.

Genes (9): ACOT1, AFF3, FCGBP, MUC4, NBPF9, PRAME, SP140L, TRIM74, XG
Column: 12864_2019_5863_MOESM2_ESM.docx-0-Gene
Caption: in the above human sequences. Twelve examples of these are shown in Additional file **2**  Table S2. Near-paralogs of example human recurrent false positive variants. (DOCX 23 kb)

Genes (7): ACOT2, AFF3, FCGBP, MUC4, NBPF10, SP140, TRIM73
Column: 12864_2019_5863_MOESM2_ESM.docx-0-Match_Gene
Caption: in the above human sequences. Twelve examples of these are shown in Additional file **2**  Table S2. Near-paralogs of example human recurrent false positive variants. (DOCX 23 kb)

Paper: PMC6631443
